Paper: PMC5947307
Gene lists read by software from the paper's tables and supplementary files (Rummagene). Names were converted to human gene symbols, whatever the organism studied; row order is not kept.

Column: PRCA-12-na.nxml--Gene
Caption: 70 differentially expressed proteins were identified by double repetition among these three groups (119:116,121:117; 119:11**3**)  iTRAQ analysis of differentially expressed proteins between HepG2‐HBx and HepG2‐HBx‐Cm6ADH4HSPB1GPC3CLD6AKR1D1CTPS2EST1DDAH2GST A1GST A2CST3AKR1B10LAMP1MALT1PRKAR1ADKFZp 779L0468AKR1C2SUB1EIF4EACSL3GBE1IGFBP1SMC2ZCCHC3GSNCCKHIST1H1cHIST1H1ERAD23BAFPFABP3MT1EFABP1
Genes (34): ABLIM1, ACOT9, ACSL4, ADH4, APOA1, CORO1A, CST3, CSTB, DDAH2, DHCR24, DPP4, FSCN1, FTCD, HKDC1, HMGCS1, HPD, HSD17B4, ITIH2, LIMA1, PAH, PFKL, PLIN2, PRKAR1A, PRNP, PTGR1, RPS6KA3, RRP1B, SLC2A1, SOD1, SULT2A1, TAGLN, TAGLN2, TKFC, TPX2

Column: PRCA-12-na.nxml--Gene_name
Genes (27): ACSL3, ADH4, AFP, AKR1B10, AKR1C2, AKR1D1, CCK, CST3, CTPS2, DDAH2, EIF4E, FABP1, FABP3, GBE1, GPC3, GSN, H1-4, HSPB1, IGFBP1, LAMP1, MALT1, MT1E, PRKAR1A, RAD23B, SMC2, SUB1, ZCCHC3
